Paper: PMC3845085
Gene lists read by software from the paper's tables and supplementary files (Rummagene). Names were converted to human gene symbols, whatever the organism studied; row order is not kept.

Column: v1.xml-Table_2-Unnamed_4
Genes (7): OSMR, UNC13C, GRID2, NUDT12, COMMD7, GPHN, LBR
